Paper: PMC11972029
Gene lists read by software from the paper's tables and supplementary files (Rummagene). Names were converted to human gene symbols, whatever the organism studied; row order is not kept.

Column: RPS-20-25.nxml-Table_5-Formulation
Genes (10): ATP5PF F10 F11 F12 F2 F3 F5 F7 F8 F9
